Paper: PMC10689032
Source: Rummagene, which extracts columns of genes from supplementary tables. Genes are given as human symbols even where the study used another organism, and not in the table's order.

Column: 2359-4292-aem-67-02-0162.nxml--Variables
Caption: the worse performance observed in the region with the largest abdominal circumference (AC7) ( **Table 4**)  Pearson’s correlation (r) between three measurements of Visceral Adipose Tissue (VAT) and Subcutaneous Adipose Tissue (SAT) evaluated by ultrasound, with averages of abdominal circumference (AC) measured in seven anatomical sites in adult individuals, according to sex (n = 106)VAT1AC1AC2AC3AC4AC5AC6AC7
Genes (8): ADCY5 ADCY2 ADCY7 ADCY6 ADCY3 ADCY1 ADCY4 VAT1
